Paper: PMC4367295
Gene lists read by software from the paper's tables and supplementary files (Rummagene). Names were converted to human gene symbols, whatever the organism studied; row order is not kept.

Column: zbc7973.nxml--Oligonucleotide
Caption: PCR-amplified MCM2–7 cDNAs (see primers in **Table 2**)  List of oligonucleotides used in this studyMCM2ForwardReverseMCM3MCM4MCM5MCM6MCM7HF150HR80HS1HS2
Genes (7): MCM2, MCM3, MCM4, MCM5, MCM6, MCM7, SPTB
